Gene lists read by software from the paper's tables and supplementary files (Rummagene). Names were converted to human gene symbols, whatever the organism studied; row order is not kept.

Genes (55): ADGRB3 ARHGEF7 ARID1A ASIC2 ASPH ATE1 ATG5 ATP2C1 ATRNL1 BAZ2B BICD1 CBFA2T2 CCDC66 CNTNAP5 CPSF6 CYP2U1 DDX3Y DLG1 DYNC1H1 EIF4G3 ERC1 ERI3 FAM216A FAT3 GRK4 KLHL24 KMT2E MAN1A2 MAN2A1 MCF2L2 MLIP NALCN NME7 NRXN1 PARP8 PCCA PKN1 PPP2R2B PPP4R1 R3HDM1 SATB2 SCLT1 SFMBT2 SKIL SLC39A10 SLC4A7 SSBP2 STK39 TMCC1 TMOD3 UBAP2 UNC79 ZMYM2 ZNF236 ZNF638
Column: 41380_2022_1714_MOESM7_ESM.xlsx-DE-circRNAs_in_ASD-Host_gene_symbol
Caption: none of the circQTLs was significantly ASD-related GWAS sites (P < 5 × 10−8), 1**6**  Supplementary Data 6

Genes (132): ACAP2 AFF1 AFF2 AFF4 AGTPBP1 ANKRD17 ARHGAP32 ARHGEF12 ARHGEF26 ASH1L ASPH ASPHD1 ATE1 ATRNL1 ATXN2 BLTP1 BMPER BRWD1 BRWD3 C2CD5 CARNMT1 CCDC126 CDK13 CEP70 CEP85L CERS6 CNTNAP5 CSNK1G3 DCLK2 DCUN1D4 DEK DPY19L1 DROSHA DZIP3 EIF4G3 ERC1 ERC2 EXOC6B FAF1 FAM120A FBXO7 FNDC3B FOXK2 GRHPR HERPUD2 HIPK3 HMG20A IDE IQCJ-SCHIP1 KAT6B KCNH1 KCNN2 KDM1A KLHL24 KLHL8 LARP1B LMBR1 LRBA LRRC7 MAN1A2 MAN2A1 MBOAT2 MCF2L2 MED12L MED4 MEIS3 MGAT5 MINDY3 MIPOL1 MKLN1 MLIP MRPS35 MYCBP2 NBAS NDST3 NECTIN3 NEMF NEURL1 NRDC PAPOLA PDE4B PDE4D PDE4DIP PEX6 PITPNB PPP1R12A PSMB1 R3HDM1 RBM33 RERE RILPL1 RIMS1 RLF RMDN3 RNF13 RPS6KC1 SANBR SATB2 SDCCAG8 SGPL1 SH3GL3 SLAIN1 SLAIN2 SLC37A3 SLC8A1 SMARCA5 SNTG1 SPIDR ST6GAL2 SYNE1 TBCEL TMCC1 TMEM181 TNFRSF21 TPST1 TRIM2 TTC39C UBA2 UBAP2 UNC13C USP25 USP32 VAMP3 VMP1 XPO1 YY1AP1 ZBTB20 ZKSCAN1 ZNF418 ZNF800 ZNF827 ZZEF1
Column: 41380_2022_1714_MOESM7_ESM.xlsx-DE-circRNA_module-Host_gene_symbol
Caption: none of the circQTLs was significantly ASD-related GWAS sites (P < 5 × 10−8), 1**6**  Supplementary Data 6

Genes (852): ABCA10 ABCA5 ABCA6 ABCD3 ABI1 ABLIM1 ACACA ACBD6 ACP6 ACSL3 ADAM22 ADAMTS19 ADARB1 ADCY2 ADD1 ADGRB3 ADGRL2 ADGRL3 ADK AFDN AFF1 AGBL3 AGPS AGTPBP1 AHI1 AIG1 AK5 AK9 AKAP13 AKT3 ALDH3A2 AMPH ANKAR ANKHD1 ANKRD26 AOPEP AP1G1 AP3B1 APBB2 AQR ARAP2 ARB2A ARFGEF2 ARHGAP10 ARHGAP12 ARHGAP21 ARHGAP26 ARHGEF10 ARID1B ARID4B ARIH2 ARMH3 ARPC2 ARSB ASB3 ASCC3 ASTN2 ATE1 ATF2 ATF6 ATF7IP2 ATG10 ATG2B ATG4C ATL1 ATP5F1C ATP8A2 ATP8B4 ATP9A ATP9B ATRNL1 ATXN1 ATXN10 AZIN2 BACH2 BANP BAZ2B BBOF1 BBS9 BBX BCL2L13 BDP1 BIRC6 BMPR1B BNIP2 BRAF BRF1 BRWD1 BTBD8 C2CD5 CACNA1A CACNA1C CACNA2D1 CACNA2D3 CADPS2 CAMKMT CAMSAP1 CAMTA1 CATSPERT CCAR1 CCDC102B CCDC13 CCDC14 CCDC146 CCDC180 CCDC3 CCDC30 CCDC40 CCDC57 CCDC6 CCDC7 CCDC88A CCNB1 CCNY CCT3 CCT4 CCZ1 CD46 CDC42BPA CDC42BPB CDH18 CDK13 CELF2 CENPC CEP112 CEP128 CEP192 CEP350 CEP43 CEP70 CERCAM CERT1 CFDP1 CHAF1B CHCHD3 CHD1L CHD9 CHL1 CLASP1 CLASP2 CLIP4 CLOCK CLTC CMC1 CNOT1 CNTLN CNTN3 CNTNAP4 CNTNAP5 CNTRL COBL COG3 COG5 COG6 COL21A1 COL24A1 COP1 COPG1 CPEB2 CPNE1 CPSF2 CRBN CRCP CRKL CRPPA CRYL1 CSE1L CSGALNACT2 CSMD1 CSMD2 CSNK1G1 CWC27 CYB5R4 CYP2C18 CYP2U1 CYP51A1 CYTH3 DCAF6 DCBLD2 DCLK1 DCLK2 DCP2 DCUN1D4 DDAH1 DENND1A DENND1B DENND4A DGKB DGKE DGKH DGKI DHTKD1 DHX35 DLG1 DLGAP1 DLST DMTF1 DMXL2 DNA2 DNAAF4 DNAAF9 DNAH14 DNAH5 DNAH6 DNM3 DOCK3 DPP10 DPY19L1 DPYD DPYSL5 DRC8 DST DTNA DTWD2 DYM DYNC1I1 DYNC2I1 DYNC2LI1 DZIP3 ECPAS EDEM3 EEF1AKMT1 EEF2K EFCAB13 EFCAB7 EGLN1 EIF2AK4 EIF4G3 ELF2 ELMO1 ELMOD2 ELMOD3 ELP2 EML5 EP300 EPB41 EPB41L2 EPB41L4B EPC1 EPRS1 ERBIN ERC1 ERC2 ERCC6L2 ERMARD ESYT2 ETFA EVI5 EXOC2 EXOC6B FAIM FAM120B FAM135A FAM228B FANCL FARP2 FARS2 FARSA FASTKD1 FBXL17 FBXL4 FBXL5 FBXO34 FBXO42 FBXO7 FBXO8 FCHO2 FER FEZ2 FGGY FIP1L1 FLT3 FLVCR1 FMN2 FOCAD FOXJ3 FOXK2 FOXN2 FRAS1 FRRS1L FRY FUT8 GAB1 GALNT13 GALNT17 GALNT2 GAPVD1 GARIN1A GARRE1 GATM GCC2 GCFC2 GDAP2 GGPS1 GIGYF2 GIN1 GKAP1 GLCCI1 GLG1 GLOD4 GLS GNAO1 GNAQ GNB4 GNE GNPNAT1 GOLGB1 GON4L GOSR2 GPALPP1 GPATCH2L GPBP1 GPCPD1 GPHN GPR137C GPR161 GRAMD4 GRB10 GRIA1 GRIK2 GRIN2A GRK4 GRM7 GRM8 GSAP GSK3B GULP1 HAGH HDAC4 HEATR5A HECW1 HECW2 HERC1 HERPUD2 HIBADH HIPK2 HIVEP1 HLTF HMGCLL1 HNRNPU HP1BP3 HSD17B4 HTR4 HTT HYCC1 IARS1 IBTK ICA1 IFNLR1 IFT122 IFT57 IFT88 IL6ST INPP4A INPP4B INTU IPO11 IPO9 IQGAP1 ITGB8 JAK2 KATNA1 KATNAL1 KATNAL2 KCNH1 KCNH7 KCNT2 KDM1B KDM4C KDM5A KDM5B KHDRBS2 KIF16B KIF2A KLHDC1 KLHDC4 KLHL24 KLHL3 KLHL32 KLHL5 KLHL7 KPNA5 KRABD5 KTN1 L2HGDH LARGE1 LARP1B LARP4B LATS1 LCA5 LCLAT1 LCMT1 LCOR LDB2 LIFR LINS1 LMBRD1 LPGAT1 LRIG2 LRP1B LRPPRC LRRC37B LRRFIP1 LUC7L2 LYST MAD1L1 MAGI3 MALT1 MAN1A2 MAN2A1 MANBA MAP2K4 MAP3K21 MAP3K5 MAPK14 MARK4 MAST1 MAST3 MATR3 MBOAT2 MCF2L2 MCM3AP MCPH1 MCTP1 MCTP2 MDFIC MDGA1 ME1 MED12L MED13 MESD METAP1 METTL8 MFAP3 MGAT4A MGAT5 MIA2 MICAL3 MIOS MIPOL1 MLH3 MLIP MPDZ MPHOSPH8 MPP7 MPZL1 MRPL30 MSH3 MTA3 MTCL1 MTHFD1L MTNAP1 MTR MTREX MUTYH MYH10 MYO1D MYO9A MYSM1 MYT1L N4BP2L2 NAA16 NAB1 NBAS NCKAP1 NCOA1 NDFIP1 NDUFA10 NDUFA9 NDUFS1 NEBL NEK1 NEK10 NEK11 NEK7 NEURL1 NF1 NFATC3 NFKB1 NFU1 NKIRAS1 NMD3 NME7 NME9 NOP14 NPLOC4 NR3C2 NRCAM NRDC NRG4 NRXN1 NSUN6 NTRK2 NTRK3 NUP133 NUP205 OAT OGA OMA1 ORC4 ORC5 OTUD3 OTUD7B PACRGL PACSIN2 PAK2 PAN3 PAPPA2 PAPSS1 PARP12 PARP2 PASK PATJ PCCB PCNT PCNX1 PCNX2 PDE7B PDE8A PDS5A PDS5B PDSS1 PDZD2 PER3 PEX1 PEX5L PGM1 PHF14 PHF20 PHLPP2 PHYH PIGN PIK3C3 PINX1 PIP4K2A PITPNB PKN2 PKNOX1 PKP4 PLD1 PLEKHA1 PLEKHM2 PLSCR4 PLXDC2 PLXNA2 PMS1 PMS2 POC5 POLI PPA2 PPIG PPIL4 PPM1E PPP1R12B PPP2R5C PPP4R1 PPWD1 PRDM5 PREPL PRKAA1 PRKACB PRKCA PRKCB PRKD1 PRKD3 PRKRIP1 PRMT2 PRPSAP2 PRR4 PRXL2A PSMB1 PSME4 PSPC1 PTBP3 PTPN12 PTPN13 PTPN14 PTPN4 PTPRA PTPRN2 QRICH2 QTMAN R3HDM1 RAB23 RABGAP1 RABGEF1 RAD23B RAD50 RALGAPA1 RALGPS1 RALY RAPGEF2 RAPGEF5 RARS2 RBFOX1 RBL2 RBM23 RBM27 RBM5 RCL1 REEP1 RERE REV1 REV3L RFC4 RGS7 RHOBTB3 RHOT1 RMDN2 RNF24 RO60 ROS1 RPRD1A RPS6KC1 RPTOR RYK RYR2 RYR3 SATB1 SBDS SCAMP1 SCAP SCAPER SCCPDH SCLT1 SDCCAG8 SEC23A SEC62 SELENOI SEMA4B SENP2 SENP6 SEPTIN7 SERPINE2 SETDB2 SFMBT1 SFMBT2 SGTB SHPRH SIRAL2 SKAP2 SLC12A2 SLC17A5 SLC25A16 SLC30A6 SLC30A9 SLC38A6 SLC38A9 SLC39A10 SLC39A8 SLC4A10 SLC6A7 SLC7A11 SLF2 SMAD4 SMAD5 SMARCC1 SMCHD1 SMG1 SMG6 SNAP47 SNAP91 SNRK SNX2 SNX29 SNX6 SOD2 SORBS1 SORCS3 SOS2 SOX5 SPAG16 SPATA7 SPATS2L SPDYA SPECC1 SPECC1L SPICE1 SPPL2A SPTLC2 SRBD1 SRD5A1 SRP68 ST7L STAG1 STAM STAM2 STAMBPL1 STK39 STON1-GTF2A1L STOX1 STPG2 STT3B STXBP3 STXBP4 STXBP5 SUN1 SUPV3L1 SUSD1 SWT1 SYN2 SYN3 SYNE1 SYPL1 TADA2A TAF1B TAFA5 TAMM41 TAOK1 TARBP1 TARS3 TASOR TASOR2 TAX1BP1 TBC1D1 TBC1D12 TBC1D19 TBCD TBCK TCF25 TET1 TEX9 TFIP11 THADA TIMMDC1 TIPIN TJP1 TLK1 TMEFF1 TMEM128 TMEM163 TMEM165 TMEM232 TMEM245 TMEM59 TMEM62 TMX1 TNFRSF11A TNKS2 TNNI3K TNPO1 TOM1L1 TOR1AIP1 TPM4 TRAPPC10 TRAPPC12 TRAPPC8 TRIM24 TRIM33 TRIM37 TRPC1 TRPM7 TRUB1 TSGA10 TSLIG3B TSPAN15 TTBK2 TTC13 TTC3 TTC39C TTC7B TTL TTLL5 TTLL7 TUSC3 TYW1 UBA6 UBAP2 UBE2G1 UBE2Q2 UBE3C UBP1 UBQLN1 UBR2 UBR3 UBR4 UBXN2A UCK2 UGP2 UGT8 UHRF2 UNC79 URI1 UROS USP22 USP25 USP33 USP34 USP45 USP48 UTP25 UTP4 VAPA VPS13A VPS13C VPS35L VPS50 VPS53 VPS54 VPS8 VWA3A VWA8 WDFY3 WDPCP WDR17 WDR19 WDR20 WDR27 WDR41 WDR43 WDR49 WDR7 WDR70 WHAMM WSB1 XPO1 XPO4 XPO5 XRCC4 XRCC5 YEATS2 YTHDC2 ZBBX ZC3H6 ZCCHC2 ZDHHC20 ZDHHC21 ZEB1 ZFYVE28 ZGRF1 ZMYM2 ZNF184 ZNF236 ZNF280D ZNF292 ZNF365 ZNF420 ZNF438 ZNF493 ZNF536 ZNF585B ZNF610 ZNF638 ZNF66 ZNF680 ZNF713 ZNF800 ZNF85 ZNF91 ZRANB3 ZSCAN26 ZZEF1
Column: 41380_2022_1714_MOESM8_ESM.xlsx-FUSION_circRNA_SCZ-HostGene
Caption: addition, 52 circRNAs were previously identified to be differentially expressed in ASD brain (“DE-circRNAs” [**7**)  Supplementary Data 7

Genes (26): ATXN10 CCSER2 DYNC1H1 ERC1 FBXO7 GIGYF2 HOMER1 KPNA5 MAN1A2 MIGA1 NCAM2 NEMF PPP4R1 PPP4R3A PTPRA RNF13 SFMBT2 SLC30A7 SPATA7 SPECC1 ST6GAL2 STXBP5 SYNE1 TASOR TOP1 ZNF236
Column: 41380_2022_1714_MOESM9_ESM.xlsx-424_axes-Unnamed_8; 41380_2022_1714_MOESM9_ESM.xlsx-circRNA-miRNA-trans-eGene-Unnamed_5
Caption: Regarding the **8**  Supplementary Data 8

Genes (68): ACAA2 ADAM10 ADAR ALG12 ARHGEF7 ARMC8 ARNT2 ATP2A2 BTBD9 C8orf82 CAPN7 CARMIL1 CBX5 CCNT1 CD44 CDC34 CELSR2 COQ10A DCAF16 DESI2 EEF1AKMT3 EMCN EXOC7 FN1 FOXP1 GEMIN4 HIF1AN IMPACT KBTBD2 KLF11 MALSU1 MAN1A2 MAP1B MAPRE3 MAST4 MBNL3 MIER3 MSI1 NPY1R PCDHA9 PEMT PFKFB4 POLR2J PPP3R1 RHBDD1 RNF138 RPS6KB2 SLC25A16 SLC40A1 SLC46A1 SMAP2 SORBS2 SP6 STAMBP STK35 SYBU SYNJ1 TANC2 TET1 TGFBR2 TIAM1 TSTD2 UBN1 WASF1 XPO4 ZBTB8A ZNF28 ZNF600
Column: 41380_2022_1714_MOESM9_ESM.xlsx-424_axes-trans-eGene; 41380_2022_1714_MOESM9_ESM.xlsx-424_axes-Unnamed_15; 41380_2022_1714_MOESM9_ESM.xlsx-circRNA-miRNA-trans-eGene-trans-eGene; 41380_2022_1714_MOESM9_ESM.xlsx-circRNA-miRNA-trans-eGene-Unnamed_12
Caption: Regarding the **8**  Supplementary Data 8

Genes (764): AAGAB AASS AATF ABCA3 ABHD2 ABL2 ACADM ACAP2 ACSL3 ACVR2A ADARB1 ADGRB3 ADGRL3 ADGRV1 AFF1 AFF2 AGAP1 AGTPBP1 AK5 AKAP12 AKAP7 AKT3 ALMS1 AMY2B ANK3 ANKH ANKIB1 ANKRD12 ANKRD13C ANKRD17 ANKS1B ANO4 AP3B2 APBB2 APC APPL1 AQR ARFGEF2 ARFGEF3 ARHGAP10 ARHGAP12 ARHGAP26 ARHGAP32 ARHGAP5 ARHGEF12 ARHGEF26 ARHGEF28 ARHGEF7 ARID1A ARMC2 ARMH3 ARPP21 ASAP1 ASH1L ASIC2 ASPH ASPHD1 ASXL1 ATAD1 ATE1 ATF1 ATG5 ATP2B1 ATP2C1 ATP5F1C ATP6V0A1 ATP8A2 ATP9A ATP9B ATRNL1 ATXN1 ATXN10 ATXN2 ATXN7 BACH1 BAZ2B BBS9 BBX BDP1 BEND6 BICD1 BIRC6 BMPER BMPR2 BPTF BRAF BRD10 BRINP1 BRWD1 BRWD3 BTBD10 BTBD9 BUD23 C2CD5 CABYR CACNA1A CACNA1C CACUL1 CAMK4 CAMSAP1 CAMSAP2 CAP2 CAPRIN1 CARMIL1 CARNMT1 CBFA2T2 CCDC126 CCDC66 CCDC7 CCDC88A CCDC9 CCDC91 CCSER1 CCSER2 CDC42BPA CDH20 CDK13 CDK14 CDK8 CDYL CDYL2 CEP192 CEP70 CEP85 CEP85L CERS6 CHD1L CHD2 CHD6 CHSY1 CLASP1 CLIP4 CLNS1A CLOCK CLPX CNTN1 CNTN5 CNTNAP5 COG2 COG6 COP1 CORO1C COX5A CPEB3 CPSF6 CREBBP CRIM1 CRKL CRPPA CSGALNACT2 CSMD3 CSNK1G3 CTBP1 CTC1 CTCF CTNND2 CUL5 CWC22 CWC27 CWF19L2 CYFIP2 CYP2U1 DBP DCAF17 DCLK2 DCUN1D4 DDX17 DDX3Y DEK DENND1A DENND1B DENND4A DENND5B DGKB DGKE DGKH DGKI DHDDS DHX34 DHX35 DLG1 DMD DMXL2 DNAAF11 DNAI4 DNAJB12 DNAJC1 DNAJC3 DNAJC6 DNM3 DOCK1 DOCK4 DOP1B DPYSL2 DTNA DYM DYNC1H1 DZIP3 ECPAS EDIL3 EHBP1 EIF4G3 ELAVL2 ELF2 ELP3 EMC2 EML5 EML6 EPB41L2 EPB41L4B EPS15 ERBIN ERC1 ERC2 ERCC6L2 ERI3 ESYT2 ETFA EVI5 EXOC6B EXTL3 FAF1 FAM120A FAM13B FAM169A FAM193B FAM216A FANCL FARSA FAT1 FAT3 FBXL17 FBXL4 FBXL5 FBXO7 FBXO9 FBXW4 FBXW7 FCHO2 FCHSD2 FER FGD6 FGF14 FGGY FIP1L1 FKBP8 FMN1 FNDC3A FNDC3B FOCAD FOXJ3 FOXK2 FOXP1 FTO FUT8 GABBR2 GABRB2 GABRG3 GALK2 GAPVD1 GARNL3 GAS7 GCN1 GDI2 GIGYF2 GINM1 GLB1 GLCCI1 GLS GMPS GNAO1 GNPTAB GOLM2 GON4L GPBP1 GPLD1 GRHPR GRK4 GSK3B HABP4 HACE1 HAGH HDAC5 HDAC9 HDGFL3 HECTD4 HERC1 HERC4 HERPUD2 HIPK3 HMG20A HMGCLL1 HNRNPM HOMER1 HOOK3 HPS5 HTT HYCC1 IBTK ICA1 IDE IFT57 ILKAP INTS6L IPO9 IQGAP1 ITCH ITPKC JPH1 KANSL1 KANSL1L KAT6B KATNAL2 KCNH7 KCNK2 KCNMA1 KCNN2 KDM1A KDM4C KHDRBS3 KIAA1549L KIF3B KLHDC10 KLHL24 KLHL8 KMT2C KMT2E KPNA5 LARP1B LCLAT1 LDLRAD3 LIFR LMBR1 LMBRD1 LMTK2 LONP2 LPAR1 LPGAT1 LPXN LRBA LRCH1 LRP6 LRRC49 LRRC7 LZIC MAGI1 MAGI2 MAN1A2 MAN2A1 MANBA MAP3K5 MAP7 MAPK8 MAPK9 MARCHF6 MBOAT2 MCF2L2 MCTP1 MDGA2 MED12L MEF2C MEIS3 METTL3 MFN2 MGA MIB1 MIGA1 MINDY3 MLH3 MLIP MNAT1 MRPS35 MSH3 MSRA MTA3 MTCL1 MTO1 MVB12B MYO1E MYO9A MYT1L N4BP2L2 NAB1 NADK2 NALCN NAPB NAPEPLD NARS2 NAV3 NBAS NCAM2 NCAN NCEH1 NCOA2 NCOA3 NCOR2 NDST3 NDUFA10 NDUFB2 NECTIN3 NEDD4L NELL1 NELL2 NEMF NETO2 NEURL1 NFASC NFATC3 NFIB NIPBL NLGN4X NLK NME7 NOL10 NPAS3 NRDC NRIP1 NRXN1 NRXN2 NSD1 NSD2 NTRK2 NTRK3 NUP42 OGA OGDH ORC5 OSBPL1A PACRGL PAFAH1B2 PAIP2 PAK3 PAK5 PALS1 PAN3 PAPOLA PAPSS1 PARP8 PCCA PCDH7 PCMTD1 PCNX2 PDE1C PDE4B PDE4D PDE7B PDE8A PEAK1 PEX3 PEX5L PEX6 PGAP1 PHACTR1 PHACTR3 PHAX PHC3 PHF21A PHF8 PHIP PHKB PI4KB PICALM PIK3C3 PIK3R1 PITPNB PITPNC1 PKN1 PLCL2 PLEKHM3 PLPBP PLPPR4 PLPPR5 PMS1 PNN POLI PPHLN1 PPIL4 PPP1R12A PPP1R13B PPP2R2B PPP4R1 PPP4R3A PPP6R2 PPWD1 PREX2 PRKACB PRKAR1B PRKCA PRKCB PSD3 PSEN1 PSMA7 PSMB1 PSMD5 PTBP3 PTK2 PTN PTPN13 PTPN4 PTPRA PTPRK PTPRR PUM2 QKI QSER1 R3HDM1 RAB23 RAB2A RAB3IP RAB6A RANBP17 RANBP2 RANBP9 RAPGEF5 RARS1 RASA2 RASAL2 RASGRP1 RBFOX1 RBM23 RBM26 RBM33 RBM39 RBM6 REEP1 RELL1 REPS1 REPS2 RERE REV1 RFC1 RGS7 RHBDD1 RHOBTB3 RIC3 RIC8B RICTOR RILPL1 RIMBP2 RIMS1 RIMS2 RLF RMDN3 RNASEH2B RNF111 RNF13 RNF138 RNF169 RNF19A RNF19B RNF24 RNGTT ROCK1 RPAP2 RPRD1A RPRD1B RPS6KC1 RSF1 RSRC1 RSU1 RTN4 RUFY2 RUSC2 RYK SAFB2 SAMD4A SANBR SATB1 SATB2 SCAF8 SCAP SCLT1 SCMH1 SCN8A SDCCAG8 SDF4 SEC62 SENP6 SEPTIN11 SERGEF SETD2 SETD3 SFMBT2 SGMS1 SGPL1 SH3GL3 SH3KBP1 SHKBP1 SHOC2 SHPRH SIPA1L1 SIRT5 SKAP2 SKIL SLAIN1 SLAIN2 SLC12A2 SLC25A16 SLC25A26 SLC2A13 SLC30A7 SLC37A3 SLC38A1 SLC38A9 SLC39A10 SLC45A4 SLC4A10 SLC4A7 SLC8A1 SMAD2 SMAD5 SMARCA5 SMC3 SMYD3 SND1 SNTB2 SNTG1 SNX11 SNX14 SOBP SOS2 SPATA6 SPATA7 SPECC1 SPHKAP SPIDR SSBP2 SSX2IP ST3GAL5 ST6GAL2 STAM STAMBPL1 STARD3NL STAU1 STAU2 STK39 STK40 STX6 STXBP5 STXBP5L SUPT3H SUV39H2 SV2B SYNE1 SYT1 TACC1 TANC2 TASOR TBC1D1 TBCD TBCEL TBCK TBPL1 TCF4 TDRD3 TERF2 TIAM1 TIMMDC1 TJP1 TLE4 TLK1 TMCC1 TMEM116 TMEM132D TMEM135 TMEM165 TMEM181 TMEM260 TMEM87A TMOD2 TMOD3 TMTC2 TNFRSF21 TNIK TNKS2 TNPO1 TNPO3 TNRC6B TOP1 TPST1 TRIM2 TRIM33 TRIM9 TRIP12 TRPM7 TRPS1 TTBK2 TTC13 TTC28 TTC39C TTLL11 TTLL7 TUBGCP3 TULP4 TUSC3 TUT4 TUT7 TXNDC16 UBAC2 UBAP2 UBE2G1 UBE2K UBE3D UBQLN1 UBR2 UBR3 UBR5 UBXN2A UBXN4 UBXN7 UIMC1 UNC13C UNC79 USF3 USP25 USP31 USP33 USP45 UTP18 UXS1 VAMP3 VAPB VCAN VMP1 VPS13A VPS13C VPS35L VRK1 VRK2 WDR17 WDR7 WWC3 XPO1 XYLT1 YAF2 YPEL2 ZBTB20 ZBTB35 ZBTB44 ZC3H13 ZC3H6 ZCCHC2 ZDHHC21 ZFPM2 ZFX ZFYVE16 ZHX3 ZKSCAN1 ZMYM2 ZMYM4 ZMYND11 ZNF148 ZNF236 ZNF292 ZNF362 ZNF483 ZNF608 ZNF609 ZNF638 ZNF800 ZNF827 ZNF841 ZSWIM5 ZZZ3
Column: 41380_2022_1714_MOESM2_ESM.xlsx-Adjusted_circRNA_expression-Host_gene_symbol
Caption: investigate circQTLs that were also trans-eQTLs affecting the expression of distant genes (trans-eGenes) (Fig. **1**)  Supplementary Data 1

Genes (316): AAGAB AASS AATF ABHD2 ABL2 ACVR2A ADGRB3 ADGRL3 ADGRV1 AGAP1 AK5 AKAP12 AKAP7 AKT3 ALMS1 ANKRD13C ANKS1B ANO4 AP3B2 ARHGAP10 ARHGAP26 ARHGAP32 ARHGAP5 ARHGEF12 ARHGEF28 ARID1A ARMC2 ARMH3 ARPP21 ATAD1 ATE1 ATG5 ATP5F1C ATP9A ATXN10 BBX BEND6 BICD1 BTBD10 C2CD5 CACNA1A CACNA1C CAMSAP2 CAP2 CBFA2T2 CCDC66 CCDC88A CCDC91 CCSER2 CDC42BPA CDH20 CEP85L CHD2 CHSY1 CLNS1A CLOCK COG2 CORO1C COX5A CPEB3 CPSF6 CREBBP CRKL CTC1 CWC22 CWC27 DBP DCAF17 DCLK2 DEK DENND1B DENND4A DHX35 DMXL2 DNAI4 DTNA DYNC1H1 EDIL3 EML5 EML6 EPB41L2 EPS15 ERBIN ERC1 ERC2 ERI3 EXOC6B FAM13B FAM193B FARSA FBXL17 FBXL4 FBXL5 FBXO7 FGF14 FGGY FMN1 FOXK2 FTO GABRB2 GABRG3 GCN1 GIGYF2 GNAO1 GNPTAB GON4L GPBP1 GPLD1 HAGH HDGFL3 HMG20A HMGCLL1 HOMER1 HPS5 HTT IFT57 IPO9 IQGAP1 KATNAL2 KCNMA1 KCNN2 KDM1A KIF3B KLHL24 KLHL8 KPNA5 LONP2 LPGAT1 LRP6 LRRC7 MAN1A2 MARCHF6 MCF2L2 MCTP1 MEF2C MIB1 MIGA1 MINDY3 MLH3 MLIP MNAT1 MRPS35 MSH3 NALCN NAPB NAPEPLD NAV3 NBAS NCAM2 NCAN NCEH1 NCOA3 NCOR2 NDST3 NECTIN3 NELL1 NELL2 NEMF NEURL1 NIPBL NME7 NRXN1 NSD1 NTRK3 ORC5 OSBPL1A PACRGL PAK5 PALS1 PAN3 PCCA PCDH7 PCNX2 PDE4D PDE7B PDE8A PEAK1 PGAP1 PHACTR3 PHAX PHC3 PICALM PIK3R1 PITPNB PLPPR4 PLPPR5 PMS1 POLI PPHLN1 PPP4R1 PPP4R3A PPWD1 PRKACB PRKCA PRKCB PSMA7 PTPRA PTPRK PTPRR PUM2 RANBP17 RANBP9 RASA2 RBFOX1 RBM23 REEP1 RELL1 REPS1 RGS7 RHBDD1 RIC3 RIC8B RILPL1 RIMBP2 RIMS1 RNASEH2B RNF111 RNF13 RPRD1B RPS6KC1 RTN4 RYK SAFB2 SANBR SATB1 SATB2 SCLT1 SCN8A SDCCAG8 SENP6 SEPTIN11 SFMBT2 SGMS1 SH3GL3 SHKBP1 SIRT5 SLAIN1 SLC25A16 SLC25A26 SLC30A7 SLC38A9 SLC4A10 SLC4A7 SLC8A1 SMAD2 SMAD5 SMC3 SMYD3 SNTB2 SOBP SPATA6 SPATA7 SPECC1 ST3GAL5 ST6GAL2 STAM STAMBPL1 STAU1 STK39 STK40 STX6 STXBP5 SUPT3H SUV39H2 SYNE1 TANC2 TASOR TBC1D1 TBCEL TCF4 TDRD3 TERF2 TIAM1 TIMMDC1 TMCC1 TMEM132D TMEM135 TMEM181 TMEM260 TNFRSF21 TNIK TNKS2 TOP1 TTC13 TTC28 TUBGCP3 TULP4 TUT4 UBAC2 UBR3 UBXN7 UNC13C USP25 USP31 UTP18 UXS1 VAMP3 VCAN VPS13C VRK1 WDR7 XYLT1 YPEL2 ZBTB35 ZBTB44 ZC3H13 ZC3H6 ZCCHC2 ZFYVE16 ZHX3 ZMYM4 ZNF236 ZNF608 ZNF638 ZNF827 ZSWIM5
Column: 41380_2022_1714_MOESM3_ESM.xlsx-All_circQTL-circRNA-Unnamed_14; 41380_2022_1714_MOESM3_ESM.xlsx-Independent_circQTL-circRNA-Unnamed_7
Caption: the correlations between the imputed genotype dosages and covariate-adjusted circRNA expression using Matrix eQTL [**2**]  Supplementary Data 2

Paper: PMC9734057
